Source: Rummagene, which extracts columns of genes from supplementary tables. Genes are given as human symbols even where the study used another organism, and not in the table's order.

Genes (6): ALDH1A1, CD24, CD44, PROM1, SOX2, THY1
Column: ijo-57-02-0397.nxml--Marker
Caption: breast, brain, colorectal (CRC), pancreatic, liver, melanoma, ovarian and prostate cancer (Tables I and **II**)  Cancer stem cell markers in cholangiocarcinomaCD133CD90ALDH1CD44EpCAMCD24SOX2

Paper: PMC7307587
